Paper: PMC7852668
Gene lists read by software from the paper's tables and supplementary files (Rummagene). Names were converted to human gene symbols, whatever the organism studied; row order is not kept.

Column: 41416_2020_Article_1117.nxml--Gene
Caption: significantly associated with patient post-treatment survival by univariate analysis: HOXA4, MAFB and SLCO3A1 (Table **2**)  Associations of DMR methylation and patient post-treatment survivalHOXA4SLCO3A1MAFBADAMTS17ZNF503MYRIPCDK6BEND6DAGLA
Genes (30): ADAMTS17 ADRA1B BEND6 CCSER1 CDK6 DAGLA FGF12 FZD8 GABBR1 GJA3 H2AC25 HOXA4 ID2 JAKMIP1 KALRN KCNMA1 KIF26B MAFB MBOAT2 MSC MYOM2 MYRIP PNOC POMGNT2 RNF144A SAMD12 SLCO3A1 TIAM1 ZAP70 ZNF503

Column: 41416_2020_Article_1117.nxml--DMR
Genes (9): ADAMTS17 BEND6 CDK6 DAGLA HOXA4 MAFB MYRIP SLCO3A1 ZNF503
